Gene lists read by software from the paper's tables and supplementary files (Rummagene). Names were converted to human gene symbols, whatever the organism studied; row order is not kept.

Genes (40): ARNT ATF3 ATF7 CREB3 CTCF E2F6 ESRRA ETV5 FOXA2 FOXA3 FOXH1 FOXJ3 FOXM1 FOXQ1 GATA4 GSC HBP1 HMBOX1 HSF2 JUND MAX MIXL1 MLXIP MNT NFE2L2 PBX2 PITX2 RREB1 SMAD2 SMAD4 SOX11 SOX17 SP1 TGIF2 USF1 ZBTB33 ZIC3 ZNF143 ZNF263 ZNF410
Column: ADVS-12-e10745-s007.xlsx-Sheet1-Table_S2; ADVS-12-e10745-s009.xlsx-Sheet1-Table_S7

Genes (41): ARNT ATF3 ATF7 CREB3 CTCF E2F6 ESRRA ETV5 FOXA2 FOXA3 FOXH1 FOXJ3 FOXM1 FOXQ1 GATA4 GSC HBP1 HMBOX1 HSF2 JUND MAX MIXL1 MLXIP MNT NFE2L2 PBX2 PITX2 RREB1 SMAD2 SMAD4 SOX11 SOX17 SP1 TF TGIF2 USF1 ZBTB33 ZIC3 ZNF143 ZNF263 ZNF410
Column: ADVS-12-e10745-s014.xlsx-Sheet1-Table_S6

Genes (175): ADNP AEBP2 AR ARID3A ARID5A ATF3 ATF5 ATF6B BCL11A BHLHE40 BHLHE41 BPTF CC2D1A CDC5L CEBPG CEBPZ CLOCK CSRNP1 DACH1 DBP DLX3 DNMT1 DRAP1 E2F3 E2F4 E2F5 EGR1 ELF5 ESRRA ETS2 ETV4 ETV5 ETV6 ETV7 FOS FOSB FOSL2 FOXA1 FOXJ2 FOXK1 GATA3 GLI3 GRHL1 HES1 HEY1 HMBOX1 HMGA1 HMGN3 HOXB2 HOXB3 HOXC9 IRF2 IRX2 IRX3 IRX5 JUN JUNB JUND KAT7 KDM5B KIN KLF10 KLF13 KLF2 KLF4 KLF6 KLF7 L3MBTL4 MAFF MAX MBD4 MECP2 MEF2D MGA MNT MTF1 MYB NCOA1 NFAT5 NFE2L1 NFIA NFIB NFIX NFXL1 NFYA NME2 NPAS2 NR2F6 NR3C1 NR4A1 NR4A2 OSR2 OTX1 PA2G4 PBX1 PCGF2 PLSCR1 RBPJ RORC RUNX1 RXRA SAFB SATB1 SGSM2 SIX1 SMAD1 SOX10 SOX13 SOX15 SOX4 SOX6 SP100 SP6 STAT3 STAT5A STAT5B TBX1 TBX3 TCF7 TCF7L2 TEAD2 TERF1 TERF2 TET2 TFAP2B TFAP4 TFCP2 TFDP1 TFDP2 TGIF2 THAP11 TRERF1 TRPS1 XBP1 XPA YBX1 YBX3 ZBTB24 ZBTB41 ZFHX3 ZFP90 ZFP91 ZIC1 ZNF107 ZNF136 ZNF138 ZNF16 ZNF217 ZNF22 ZNF224 ZNF24 ZNF281 ZNF292 ZNF322 ZNF324 ZNF33A ZNF397 ZNF516 ZNF521 ZNF559 ZNF563 ZNF581 ZNF618 ZNF688 ZNF691 ZNF7 ZNF701 ZNF704 ZNF75A ZNF76 ZNF830 ZNF92 ZSCAN18 ZSCAN2 ZUP1
Column: ADVS-12-e10745-s015.xlsx-Sheet1-Unnamed_1

Genes (53): AR ATF7 BATF CBX2 CENPB ELF5 ESR1 GATA3 GLI4 HES6 HMG20B HMGA1 HOMEZ HOXC9 IRX2 IRX3 IRX6 ISL2 KIN KLF5 LIN28B MSX2 NFIC NFIX PA2G4 PBX1 RUNX3 SGSM2 SMAD1 SOX11 SOX13 SOX4 TBX3 TFAP2B THAP8 TRPS1 ZBTB7C ZFP57 ZIC1 ZMAT1 ZNF146 ZNF197 ZNF26 ZNF268 ZNF28 ZNF346 ZNF487 ZNF493 ZNF544 ZNF567 ZNF581 ZNF700 ZNF765
Column: ADVS-12-e10745-s012.xlsx-Sheet1-Unnamed_1

Genes (67): ADNP AEBP2 ARID3A BHLHE41 CDC5L CEBPG DLX3 EGR1 ESRRA ETS2 ETV5 ETV6 FOS FOSL2 FOXJ2 GLI3 HEY1 HMGN3 JUN JUNB JUND KLF13 KLF2 KLF7 MAX MGA MNT MTF1 MYB NCOA1 NFAT5 NFE2L1 NFIA NFIB NFIX NR2F6 NR3C1 OSR2 PCGF2 RBPJ RUNX1 RXRA SATB1 SIX1 SMAD1 SOX10 SOX15 SOX6 SP100 SP6 STAT3 STAT5A TBX1 TBX3 TCF7 TERF1 TERF2 TFAP4 TFDP2 ZFHX3 ZFP90 ZIC1 ZNF107 ZNF24 ZNF516 ZNF618 ZNF92
Column: ADVS-12-e10745-s017.xlsx-Sheet1-Table_S15

Genes (413): ACADVL ACAP1 ACTB ACTG1 ACTN4 ADCY7 ADGRE5 ADRB2 AHSA1 AK1 AKNA ANKRD36B ANKRD36C ANKRD37 ANKRD44 ANKZF1 ANO9 ANXA1 ANXA2 AOAH APOBEC3C ARAP2 ARF1 ARF4 ARF6 ARGLU1 ARHGAP4 ARHGAP45 ARHGDIB ARHGEF1 ARMCX3 ASTL ATF3 ATP1B3 ATP2A3 ATP5F1E ATP5MG ATP8A1 AZIN1 BAG3 BCL11B BCL2 BCL6 BHLHE40 BIRC2 BIRC3 BST2 BTG2 BTN3A1 BTN3A3 BUD31 C12orf57 C12orf75 CALM1 CALM2 CARMIL2 CASK CBX4 CCDC117 CCDC59 CCDC88B CCL4 CCL5 CCNL2 CCT4 CD48 CD52 CD83 CD84 CDC42EP3 CDK5RAP3 CDKN1B CENPM CFL1 CHCHD2 CHD2 CHORDC1 CIITA CIRBP CITED2 CKS2 CLEC2B CNN2 CNTRL COL1A1 COTL1 CREBZF CRIP1 CSRNP1 CYBC1 CYCS CYTH1 CYTIP DCAF8 DDX3X DEDD2 DGKA DIDO1 DMTF1 DNAJA1 DNAJA4 DNAJB1 DNAJB4 DNAJB6 DNAJB9 DNTTIP2 DOCK2 DOK2 DPP7 DUSP1 DUSP4 DUSP5 DYNLL2 EEF1B2 EEF2 EGR1 EIF1 EIF3H EIF3J EIF4A3 EIF5 ELL2 ELOVL5 ENO2 ENTPD4 EPB41 ERF ETS1 EXOC4 EZR FAM193B FAM53C FEM1C FGD3 FKBP4 FKBP5 FMNL3 FOS FOSB FOSL2 FOXP1 FTH1 FUBP1 FZR1 GADD45A GLA GLUL GNG2 GPR183 GRAP2 GSDMB GTPBP1 GZMB GZMH H1-3 H1-4 H2AC11 H2AX H2AZ1 H2BC21 H3-3A H3C10 H4C3 HAPSTR1 HCST HEXIM1 HNRNPAB HSP90AA1 HSP90AB1 HSPA1A HSPA1B HSPA4 HSPA8 HSPD1 HSPE1 HSPH1 IER5 IER5L IFI6 IFITM2 IFNG IFRD1 IKBKB IL32 IL7R INPP4A INSIG1 INTS6 IRF1 IRF7 ISG15 ITGA4 ITK ITPKB IVNS1ABP JAML JMJD6 JMY JUN JUNB JUND KANSL1 KCNAB2 KLC1 KLF10 KLF2 KLF6 KLHDC4 KLRC4 KMT2C KMT2D KPNA2 LAG3 LAP3 LAPTM5 LDLR LENG8 LIMD2 LITAF LMNA LRCH4 LTBP3 LUC7L LUC7L3 MAP4 MAPK1IP1L MARCKSL1 MAT2A MED29 MEPCE MEX3C MICAL1 MIDN MIF MOB4 MORF4L2 MSN MT-ND6 MT2A MX1 MXD1 MYADM NABP1 NAMPT NAP1L4 NDUFV1 NEU1 NFKB1 NFKBIA NFKBIZ NIBAN1 NKG7 NLRC5 NME3 NR4A1 NR4A2 NR4A3 NSMCE3 NXF1 OAS1 OAS2 OAZ1 OBSCN OGA ORMDL1 OXNAD1 PAF1 PAG1 PATJ PAXX PBXIP1 PCBP1 PCNX1 PCSK7 PDCD4 PER1 PFKFB3 PFN1 PGGHG PHLDA1 PIK3IP1 PIM2 PITHD1 PLAAT4 PLCB2 PLEC PLK3 PMAIP1 PNP PNRC1 POLG2 POLR2A PPDPF PPP1R15A PPP1R15B PPP1R18 PRMT9 PRNP PSME1 PSTPIP1 PTGER4 RABGAP1L RAC2 RACK1 RASGEF1B RBL2 RBM6 RGCC RGS2 RHOB RNF166 RYBP S100A10 S100A6 SAMSN1 SAP18 SAT1 SBF1 SCML4 SEPTIN1 SEPTIN6 SERTAD1 SET SFI1 SFPQ SGK1 SIRAL2 SKAP1 SKIL SLA SLAMF6 SLC1A5 SLC2A3 SLC38A2 SLC7A5 SNRNP200 SNRNP70 SNU13 SOCS1 SOCS3 SOD1 SPG7 SPN SPSB3 SPTY2D1 SQSTM1 SRSF2 ST8SIA1 STAG1 STAT6 STIP1 STK10 STK4 STX16 SYMPK TAGAP TBC1D10C TBC1D2B TCIRG1 TCP1 TENT5C THEMIS TMA7 TMC6 TMC8 TMEM259 TMEM63A TMSB10 TMSB4X TNF TNFAIP3 TNFRSF14 TNFSF14 TNIK TNK2 TOB1 TRA2B TRABD TRAF3IP3 TRAPPC9 TRMT112 TSC22D2 TSPYL2 TTC14 TUBA4A TXNIP UAP1 UBA52 UBB UBC UBE2A UBE2L6 UBE2S UQCRB USP34 UTRN VIM WASHC1 WDR33 WNK1 YBX3 YPEL5 YWHAZ ZAP70 ZC3H12A ZC3HAV1 ZEB2 ZFAND2A ZFP36 ZFP36L2 ZFYVE28 ZNF276 ZNF331
Column: ADVS-12-e10745-s011.xlsx-CD8_EM_C1_vs_CD8_EM_C2_degs-Table_S17

Paper: PMC12199337
